Paper: PMC9258227
Gene lists read by software from the paper's tables and supplementary files (Rummagene). Names were converted to human gene symbols, whatever the organism studied; row order is not kept.

Column: 12967_2022_Article_3508.nxml--Gene_symbol
Caption: We identified 7280 DEGs with |log2fc| > **1**  The top 20 differently expressed exosomal genes in TCGAUPALPPKRT14RNASE7LAMC2KRT6BTUBB3PLAUKRT7SLC5A6KRT18DownACTC1FLNCMYH11ANXA6GSNHBA1ATP2B4HSPG2THBS1PYGB
Genes (21): FLNC, RNASE7, SLC5A6, THBS1, KRT18, GSN, KRT7, PYGB, KRT14, UPP1, HBA1, ALPP, PLAU, ANXA6, ATP2B4, HSPG2, ACTC1, MYH11, LAMC2, KRT6B, TUBB3
